Source: Rummagene, which extracts columns of genes from supplementary tables. Genes are given as human symbols even where the study used another organism, and not in the table's order.

Genes (20): DNMT1, DNMT3A, DNMT3B, MBD1, MBD2, MBD3, MBD4, MECP2, NTHL1, SMUG1, TDG, TET1, TET2, TET3, UHRF1, UHRF2, UNG, ZBTB33, ZBTB38, ZBTB4
Column: 12931_2024_2695_MOESM2_ESM.xlsx-01_uni-Supplementary_Table_2_Univariate_Cox_Analysis_Results_of_20_DNA_Methylation_Regulators_in_TCGA; 12931_2024_2695_MOESM3_ESM.xlsx-01_uni_GEO-Supplementary_Table_3_Univariate_Cox_Analysis_Results_of_20_DNA_Methylation_Regulators_in_GEO

Paper: PMC10845581
